Paper: PMC4734836
Gene lists read by software from the paper's tables and supplementary files (Rummagene). Names were converted to human gene symbols, whatever the organism studied; row order is not kept.

Column: EMMM-8-105-s006.xlsx-H1915_CNA_cBio-Gene
Caption: (H2126; mutations and copy number alterations for all cancer cell lines are included in **Dataset EV1**)  Dataset EV1  Click here for additional data file
Genes (977): ZNG1B MTG1 PCDH15 DBX1 MCOLN2 ILK AKR1C2 RPS24 MOB4 FAM168B OR4C13 RBMXL1 OR52E4 GPR39 EIF3M OR52E6 PDCD1 WDR47 MRGPRX4 TMC6 AANAT OR52E8 STIM1 OR52I2 CCDC34 OR5P3 PDE11A CAVIN3 SCRN3 FAM13C DDIT4 OR10A2 CHRNA10 SLC5A12 PTGFR GLI2 SEC24C ZNF143 GSTM2 ZBED5 FNDC7 OR56A3 ANXA11 PCYT2 OR5B3 OR52J3 ART5 OR52W1 MFSD11 MZT2B SLC67A1 EVX2 PTBP2 RPF1 DUS1L GSTT1 IMMP1L HBE1 GFI1 GTF2B BBOX1 LRIF1 RALGPS1 PGAP2 E2F8 GALK1 RIC3 TMEM9B GLYAT ANAPC11 SLC25A10 SAR1A OR2T35 NUDT13 ARL14EP RHOG OR51T1 VPREB1 METTL23 PRMT3 RNF213 KCNA3 KRTAP5-6 CDKN1C BOLL ZNF280A FHIP1B COMMD5 ADAMTS14 CHRNA1 SYT9 STOX1 SH3GLB1 TRIM66 PDE1A NBPF4 TRPM5 OR52B2 INTS2 FNBP1L TOP3B TMEM185B INKA2 PARVA OR56B4 GSTM3 SPHK1 OR52N1 DNHD1 DDX21 SERPIND1 GPR155 SATB2 GPSM2 SPATS2L OR2AG1 PLPPR5 DYDC1 MCU HNRNPA3 DCHS1 IFITM10 TLK2 WEE1 OR52I1 TMEM41B KCNK1 AOX1 PTPN5 OR5P2 NEUROD1 LPXN SPON1 BICC1 OR52R1 NLRP14 SAA2-SAA4 METTL15 ECHS1 ENDOV ZNF365 HBG2 BRIP1 FTCDNL1 AP3M1 NCKAP1 MICAL2 DENND2D DBI CRYZ AMER3 ELAPOR1 BDNF MNX1 CNTF ACOT1 NEXN FSCN2 TBC1D16 HOXD8 KRTAP5-5 RTP5 IGSF22 AFMID CYTH1 OR51E2 TBC1D3B RFNG TMEM86A AMPD2 KCNC1 OR51I2 TUBD1 FUBP1 KCNA10 TMEM26 OR2D2 MGAT5B RFTN2 MYADML2 PKN2 STK39 OVGP1 OR5B2 RTKN2 CCDC74B NTNG1 B3GALT1 ITGA2 SYPL2 MRPL17 SLC35F5 DR1 NIFK USP47 LMTK1 AMIGO1 ELF5 ST6GALNAC1 MIGA1 HGS PLCL1 SLC25A24 RAC3 OR52K2 PPIF LRRC4C COQ10B RTCA ENGASE AGPS UNK TEX19 SAA1 OR52N5 ANK3 PLPPR4 IPMK GRB14 FRG2B DNASE2B RPS13 JMJD6 ZFP91 PPP1R1C HLA-DRB1 CHMP6 C1QL2 TMEM37 MOV10 PTPN18 TRIM47 SVIP DENND2B NDST2 APIP TAFA3 TMC8 REEP3 GIPC2 FASN RWDD3 TMEM167B TMEM235 HOXD3 P4HA1 NRIP3 FBF1 PI4KA GBP2 AHCYL1 ADK RRAS2 FIBIN MTF2 HOXD4 MRLN CCDC74A IRAG1 SLC16A4 GLS MRC2 PALMD TAF13 DPP10 GNG5 OR51I1 TSPAN32 CAT ZNHIT6 XIRP2 TRIM21 F3 CDCA7 LUZP2 NLRP10 COL11A1 DRAM2 MED13 ANAPC16 ZWINT CHIA UGT2B28 INS LYPD1 KIF18A STK33 LOC391322 SIRPB1 SOCS3 EXOC7 TYW5 ST6GALNAC2 SRCAP TMEM177 DBT KCNA2 ARFIP2 TLCD4 IFT70A BCL10 WDR77 ABTB2 VMA22 OLA1 OR51A7 S1PR1 TLCD4-RWDD3 HNRNPH3 UBQLN3 SOX6 LAMTOR5 GNAT2 SCTR TNNI3K SF3B1 MSS51 CFAP221 TRAF6 GPS1 LDLRAD3 WNT2B GAA OR52M1 TNNI2 EIF4EBP2 IGF2 MRGPRE HENMT1 TUBA3D MRPS16 ASCC1 CTBS MRGPRX1 ART1 ADO RPL27A SLC30A7 POTEE CANT1 SFTPA1 OR51Q1 HBG1 GPR148 AGL NEMP2 TTC21B RBM15 SECTM1 SGO2 OR52A1 GCGR BAHCC1 RUFY2 IFI44 HOXD9 MYOD1 GAS2 MCRIP1 LDHA ADGRL4 MPPED2 PPP3CB RPTOR OR10A3 RHOBTB1 CSNK2A3 OR51G2 DENND5A OR5B12 DNA2 SAA4 COL13A1 OLFML1 DNAJB12 USP36 TET1 LRRTM3 SGPL1 RHOC CAMK2G MYO18B HPX NACA2 PHYHIPL NPFFR1 COBLL1 WT1 SFTPD OR52N2 UBE2D1 MYO1B ALG14 SEC14L1 SLC16A1 PPFIBP2 CSTF3 PPIAL4C LMO4 RNF157 DEPDC7 IGLL5 ST6GALNAC3 NCKAP5 MED15 HIPK3 ECD TRIM49B PSMA5 OR51B5 CCDC40 DIPK1A OR51V1 ANGPTL2 MXRA7 OR51S1 CFAP70 ZNF503 GBP7 SP9 MRGPRG SRP68 LMO2 CCDC73 ZACN SLC17A6 KCNMA1 TRIM22 MRGPRX3 ALX3 SCUBE2 OXLD1 UNC13D FST POFUT4 ZNF214 NFE2L2 RAB6C CELSR2 OR52H1 AK5 NODAL ANO3 AMY2B ABCA4 GBP6 SLC38A11 OR51B4 SCN7A TYSND1 DKK3 FOXD4L1 TEN1 PDE6G CSTF2T TBX4 SLC6A17 OR51F2 RCN1 SCN3A PDHX HOXD10 FSHB TEAD1 NBPF6 CLCA4 INS-IGF2 IMP4 PLEKHB2 SNX7 GALR2 ARHGAP29 TTLL7 TRIM3 LGALS3BP HTATIP2 PRF1 TPP1 RRM1 OR51L1 DNAJB4 VPS26A BRDT CD81 ARL16 BTBD8 OVCH2 NPB HK1 NAP1L4 RAB6D BTBD10 ASCL3 HKDC1 PLAC9 TRIM6-TRIM34 CNN3 CDH23 NOM1 RNPC3 HOXD12 PSRC1 MRPL23 SLC38A10 MARS2 SAMD13 PSMA1 OR6A2 SMPD4 SCN9A ZNF215 EHF COMTD1 TRIM51G GBP3 BARHL2 KIFBP KCND3 FOXJ1 AMPD3 OR51B6 MISFA SCART1 DNAI3 SLC26A11 VAV3 CNGA4 SIRT1 ATF2 PHLDA2 CEPT1 BMAL1 KCTD18 SAAL1 SLC6A5 TUB DDX20 TIMM10B RAG2 RHBDF2 OR4C12 DYDC2 FBXO3 OR52K1 METTL2A PRR5L INPP1 CDC14A FJX1 TMEM254 MRPL12 CISD1 OR52E2 DCDC1 MAPK1 TYW3 CDK1 PTH ZCCHC24 ADORA3 FPGT TRIM65 COMMD9 SYCE1 OR52A5 EIF3F CCKBR GSTM5 IFI44L PGAP1 SUPV3L1 BCAR3 LSP1 OIT3 USP54 PPM1J BIRC5 CARS1 GBP1 MAP3K20 SAMD8 ANKRD30BL APBB1 OR52B6 CCDC137 TSSC4 SSX2IP CYP2E1 SLC44A3 TGFBR3 LRIG2 CYB561D1 LRRC8B CYB5R2 SASS6 COPB1 VCAM1 TCP11L1 KIAA1549L SERGEF ZDHHC13 GLYATL2 CTNNA3 CCL3L3 LRRIQ3 GLYATL1 NCR3LG1 OR51F1 RALB TFAM CBX4 TRIM49 CCN1 GSTM4 ST7L ITGA4 ALYREF OR10A6 RBFOX3 OR51D1 TH PRKACB CEP131 NUP35 ARHGEF4 A1CF LIN7C SYNPO2L UBE2E3 P4HB EVPL SRGN ZNF644 LRRC20 LDHC UNC5B ABCC8 TUBA3E ITGA1 PRPF38B OR51E1 DUSP19 PAOX QRICH2 ZNF280B SRSF2 CARD14 FAM149B1 CIMAP3 PYCR1 MAT1A OLFM3 ASAH2B KAT6B UBQLNL TSN EFCAB3 SPRN OR52B4 OR51A2 PIGK EPS8L3 PELO MTX2 HERC4 SFTPA2 CCDC179 ACADM GALNT18 GTF2H1 RNF141 SCN1A DNAJC9 CAVIN2 EPHX4 HLA-DQB1 SIRT7 CDC7 ASB17 TNNT3 FRRS1 CAPZA1 CLCA2 MMP26 TMEFF2 TPH1 SPOCK2 LHX8 RABL2A CTSD ANKRD44 HSPD1 ACTR3 HSPE1 CYP2R1 OR51A4 TSG101 CSRP3 SNAP29 TRIM6 ABCD3 KLRC2 PRAP1 DLG5 CTR9 SLC29A3 NKAIN2 CCDC6 PPM1F PRMT6 SORT1 NPTX1 AKNAD1 USH1C VMP1 ANO5 ZSWIM8 PDE3B CLCC1 RPL5 PLAU ATOH7 PPP1R27 EPB41L5 RBMXL2 SYNGR2 CCDC18 ARHGDIA KCNA4 LRRC39 SH2D4B TFCP2L1 OR5B21 CD53 SP3 TRIM5 ADM NABP1 WBP2 CAPRIN1 TSPAN15 RASSF10 LPAR3 PAMR1 TANC2 HBD AKR1C1 OR2T11 MOCS2 JMJD1C MCOLN3 NTPCR SMPD1 CSRNP3 MYOZ1 HBB EIF5AL1 MUC15 STAT1 CD44 BAIAP2 NELL1 SLC35A3 MAFG ZNF93 ZNF195 FOLH1 GBP4 EGR2 CHCHD1 TRIM68 TACR2 MYBPHL LRRC45 CYGB MSTN AGAP5 CBX8 ACOX1 DCXR MRGPRX2 DNAJC10 ATP5PB INHBB HOXD1 ATP5MC3 OR10A4 ZZZ3 PSAP KCNJ11 PRXL2A DNAJC12 TRIM34 DNAH17 CEP295NL AMY1A SLC16A3 HS2ST1 EIF4A3 ST6GALNAC5 OR56A1 GPR88 SAA2 ENPP7 FPGT-TNNI3K TRIM44 OR52L1 HOXD13 NOTUM SYT8 DPYD NAB1 MSH4 CD59 KCNQ1 TIMP2 FRZB QSER1 DUSP29 OR52D1 OR51M1 VCL UBE2O SLC25A16 LMO1 PLEKHA7 LDHAL6A GPR61 ITPRID2 PRKG1 NEUROG3 STXBP3 ZNF326 RABGGTB TRMT13 NRBF2 DNAJC24 NAT10 COL24A1 OR2D3 PGS1 ARID5B PBLD DDAH1 AIFM2 NUCB2 CHI3L2 SLC16A9 GALNT3 PCBD1 CD7 EXTL2 CCL3L1 CLCA1 FAR1 NDUFB3 TRIM64C SLC44A5 HFM1 MRPL38 PRPSAP1 PCNX2 MYPN UBALD2 OR52N4 CALCB DDX50 TK1 IPO7 PRCD PTPN4 RBM45 TMED5 OR51G1 DNTTIP2 HPS5 ACTG1 NAV2 ADGRL2 LGR4 RAG1 LNPK PROK1 SLC71A1 TSPAN10 EVI5 STRIP1 CHN1 TAF10 PPA1 HIBCH STEAP3 PALD1 EIF4G2 ZBTB43 MACROH2A2 SBF2 GNAI3 TSPAN14 STAT4 TEPSIN OR56B1 CTTNBP2NL DKK1 FANCF GBP5 ZMIZ1 RRP8 KCNC4 ZBTB34 DPH5 ANXA7 PLA2G12B EEIG2 INSC ODF2L UBL4B TBX2 LRRC8C LRRC8D CLASP1 UEVLD OR56A4 SGSH PAX6 SCN2A CERKL MICU1 OSBPL5 AMY1B CALCA AKIP1 CCDC57 CCAR1 ERICH3 CIRSR LYVE1 AMY1C ASCL2 CBX2 OR56A5 CSF1 GCLM SYDE2 NPLOC4 CHST3 CDK3 TBATA ELP4 OR51B2 OR10A5 FUOM KYAT3 RPAP2 HSPE1-MOB4 C1QTNF1 MZT2A HOXD11 H3-3B SPTY2D1 ASPSCR1 PRRG4 SWAP70 SLC1A2 USP33 MFSD6 OR2AG2 VDAC2 CSNK1D ATXN7L2 TNRC6C POLR3A NUP98 RAP1A PIK3C2A GLMN WIPF1

Column: EMMM-8-105-s006.xlsx-H2110_CNA_cBio-Gene
Caption: (H2126; mutations and copy number alterations for all cancer cell lines are included in **Dataset EV1**)  Dataset EV1  Click here for additional data file
Genes (26): ROBO3 TPTE ZMYM2 TPTE2 GOLPH3 DOC2B GSTM1 CDH18 ZBTB7C PSPC1 MARCHF11 ROBO4 NECTIN1 SMIM35 RETREG1 MPHOSPH8 CDH9 ZNF622 FBXL7 MYO10 OR4M2 GJA3 BASP1 TUBA3C OR4N4 ZMYM5

Column: EMMM-8-105-s006.xlsx-H650_CNA_cBio-Gene
Caption: (H2126; mutations and copy number alterations for all cancer cell lines are included in **Dataset EV1**)  Dataset EV1  Click here for additional data file
Genes (192): SDHA GDF3 MFAP5 GSTT4 CCDC127 GSTT1 TOX2 SEMA5A CLEC7A ABCD2 ABCB9 TAS2R42 TAS2R30 TRIM49 KLRK1 CEP72 TAS2R8 OSER1 LRRC14B AICDA IFT52 AAMDC ARL6IP4 CLNS1A SRSF6 ACSM4 CSTF3 SLC6A3 CLEC12B EXOC3 ADCY2 IRX1 CD69 RIMKLB PEX5 CLEC2B KCTD14 KLRC4 CDK2AP1 ROPN1L A2M PITPNM2 TAS2R20 PDCD6 ZNF280B IRX2 DDX55 LPCAT1 CLEC2A TAS2R14 QSER1 KCTD21 GABARAPL1 GTF2H3 EIF2B1 TMEM52B KLRC1 KLRD1 DPPA3 KLRC2 INTS4 OLR1 PRRG4 HLA-DRB1 KIF21A PRH2 MOCS2 NKD2 CPNE8 L3MBTL1 CCT5 M6PR MANSC1 SLC9A3 SLC2A13 BCL2L14 CD163L1 KLRC4-KLRK1 RILPL1 TMED2 ATPSCKMT THRSP ALG8 TAS2R7 ADAMTS16 A2ML1 TRIP13 SLC12A7 PARP8 HLA-DRB5 TAS2R9 GGTLC2 KLRF2 MAGOHB TAS2R10 CLEC6A PRB2 NANOGNB TAS2R1 CD163 DEPDC7 MED10 NDUFC2 SLC2A3 UBE2QL1 ITGA1 NECAP1 SLC2A14 LRRK2 MRPL36 KMT5A CLEC1A C3AR1 KLRC3 RILPL2 NDUFC2-KCTD14 SMIM10L1 CNTN1 CLEC4C RSF1 CLEC9A CLEC2D CLEC4D APOBEC1 TAS2R50 SLC6A18 ALG10B USP35 TAS2R13 IGLL5 PRR4 MYBL2 TCP11L1 CMBL CLEC4E JPH2 KLRG1 PZP SLC6A19 YBX3 MPHOSPH9 PHC1 ZNF280A PRH1 CLEC12A KLRF1 STYK1 GTSF1L MTRR LOC391322 SNRNP35 PRB4 ITGA2 PRB1 ZNF705A KLRB1 NDUFS6 PRAME PLEKHG4B CLPTM1L TAS2R46 FAM90A1 FASTKD3 ANKRD33B CLEC4A SRD5A1 ETV6 PRB3 AHRR GDAP1L1 TERT EMB OGFOD2 BORCS5 FOXJ2 SBNO1 TENT4A BRD9 TAS2R19 NANOG CTNND2 SGK2 ICE1 CLEC1B GAB2 NSUN2 LRP6 IRX4 PELO FITM2 DAP TAS2R31

Column: EMMM-8-105-s006.xlsx-H1623_CNA_cBio-Gene
Caption: (H2126; mutations and copy number alterations for all cancer cell lines are included in **Dataset EV1**)  Dataset EV1  Click here for additional data file
Genes (527): RBAK CHTOP KRTAP9-3 CARD11 CFHR3 TUBA1A GRID2IP S100A7A GPR20 ATG101 NBPF14 SPRR2D MIOS DGKB ZFAND2A ADCY1 S100A6 AGR3 LCE1A UBE2Q1 POLD2 KANSL2 AP5Z1 NDFIP2 SENP1 ABCD2 SPRR2E PFKM ELFN1 TMED4 PAPOLB INTS1 ASIC1 KRT72 LINGO4 ANKMY2 KCNH3 ZPBP S100A1 SUN3 PRPF40B H3C13 H2AC21 MRPL32 VWDE S100A5 ABCA13 SPMIP11 AEBP1 ANKRD35 TMEM106C TCHH DDX56 ADAP1 CTSK TMEM117 YKT6 TWF1 RHEBL1 S100A12 C1GALT1 NACAD TUBA1B CSRNP2 DENND4B GSTT1 ACVR1B LCE3A TFCP2 PRICKLE1 BZW2 PUS7L TARS2 ANXA9 URGCP SNX27 CDC42SE1 S100A16 GPHRB OTUD7B COX19 RPTN THEM5 LELP1 VPS41 PLEKHO1 DAGLB EIF3B AMIGO2 PRKAB2 GPHRA RAB13 SPRR1B SLC11A2 FAM20C MCRS1 EN1 MCL1 LMTK2 AHR TMT1A HECW1 VDR UBE2D4 THEM4 HJV RACGAP1 S100A8 LIX1L PSMA2 SLC39A1 KRT79 C1QL2 S100A4 TMPRSS12 PI4KB SLC45A4 TNRC18 FOXK1 ZMIZ2 LCE1F LCE2A OR8S1 PPIAL4E ACP6 SCN8A TIPE2 SUN1 NUDT17 PGLYRP4 COBL ALG10B LCE3E ARNT MAD1L1 PGAM2 CD160 H3C15 MLLT11 SETDB1 MARCO RIIAD1 MAFK POU6F2 CDC14C CPNE8 GJA8 CHST12 PRR9 TMEM184A AQP5 C1QL4 KRT1 SLC48A1 KRT2 LCE6A GABPB2 HDAC7 KRT77 ENDOU SPRR1A PSMB4 CYTH3 KIR2DL4 PPHLN1 KRT7 WIPI2 FAM186A SEC22B SPDYE1 ITGA10 CIART AQP6 NXPH1 FKBP11 NUDCD3 CELF3 MTMR11 KIF21A MCEE CHRNB2 DDN KRT84 SLC38A4 POU6F1 UMAD1 PDE4DIP COA1 LYN SLC38A1 BCL9 DBNL FAIM2 POM121L12 TMEM37 GPER1 SCNM1 SMAGP HYDIN ZNF641 KRT6C ANP32D OCM GLCCI1 KRT81 IGFBP3 PMS2 MOS USP42 IL6R TROAP LMBR1L FIGNL1 SF3B4 ANKRD34A S100A14 SCAF11 H4C15 MEOX2 KRT75 RNF216 TUBA1C BHLHA15 CFHR1 HAX1 FIGNL2 COX14 SEMA6C UPP1 TPM3 NBPF11 PHF14 EMP1 POLR3C FMNL3 TUFT1 SPRR2A RBAK-RBAKDN APH1A SLC2A13 GALNT6 PRKAR1B TNFAIP8L2-SCNM1 PIAS3 H2AZ2 RADIL PIP5K1A PEX11B RPA3 TTYH3 TDRD10 RND1 EIF2AK1 FAM186B AIMP2 MMD2 WNT10B JTB FLG2 CYP2W1 SPATS2 SLC35F2 TMBIM6 CERS2 UNCX CA14 H2BC18 ADAR SCIN AQP10 IQCE ECM1 COL2A1 FLG KRT74 PDZK1 PKD1L1 LILRA6 H3C14 RPRD2 SDK1 MRPS21 DIP2B DRC2 NBPF10 LRRK2 S100A9 SLC4A8 NELL2 LCE2D ARF3 NCKAP5L COXFA4 ANP32E TDRKH KRT6B DENND3 IRAK4 LCE1B ARID2 PPIAL4A MRPL9 RPS27 KDM5A ATP8B2 DBI LIMA1 BCDIN3D ADAMTS20 SHE KIR2DL3 GLI3 CCDC184 FCGR1A MINDY1 S100A2 CCNT1 KRT83 GET4 H2AC19 STK17A DHH TAMALIN SPRR3 PTP4A3 GPD1 PGLYRP3 HUS1 ANO6 URGCP-MRPS24 C2CD4D HORMAD1 NR4A1 RBM8A MICALL2 RPAP3 INHBA LFNG TARP ZNF853 VPS45 LRRC72 PURB S100A10 PRPF3 RAPGEF3 KRT85 IGFBP1 H2AC20 KIR2DS4 CDK13 TMEM106B STEAP3 NBPF15 CTSS TECPR1 INTS3 LCE1C ASB8 LILRB3 LCE3D LCE2C TXNIP NPC1L1 ICA1 BLVRA HRNR PRKAG1 RALA ATF1 BNIPL DDC LYSMD1 AMPH CREB3L4 ZNF12 CRPPA ACTB GCK UBAP2L PPIA SV2A WNT1 SNAPIN MROH5 S100A3 GATAD2B SLC27A3 BOLA1 SNX8 CCM2 DBX2 NUDT1 COL28A1 H4C14 POLR3GL ZCRB1 ARL4A PPIAL4F ADAMTSL4 DAZAP2 FBXL18 CNTN1 PDZRN4 CRCT1 S100A11 FASTKD4 ANKRD33 DNAJC22 RAMP3 LOC391322 ACVRL1 CHD1L THSD7A AGR2 NUP210L OGDH FMO5 PSMG3 KPRP OR10AD1 YAF2 RBM26 FSCN1 PSMD4 RPS20 KRT82 RAC1 CELA1 ETV1 HIGD1C SMARCD1 CAMK2B GXYLT1 TNS3 GOLPH3L KRT73 KRT5 KRT71 BIN2 LALBA IVL MPLKIP KRT76 ZNF687 CERS5 SPRR2F RFX5 KRT80 RNF115 TSPAN13 CRTC2 AMZ1 LCE5A PPIAL4D H2AC18 CCZ1 RSPH10B2 ADCY6 SOSTDC1 KMT2D SLC38A2 ENSA LCE1E YAE1 KRT3 KRT78 PDGFA DDX23 LCE2B KIR3DL1 PCED1B POGZ SIRPB1 KRT86 LARP4 MYL7 VPS72 GJA5 SPRR2B CACNB3 GPR146 SLC29A4 LCE4A AGMO ZDHHC4 PRUNE1 CRNN SELENBP1 CCZ1B OAZ3 LETMD1 H2BC21 SPRY2 SMCP TCHHL1 SUGCT BRAT1 DNAAF5 MRPS24 LRIG3 SPRR4 TMOD4 H1-7 S100A7 KRT6A RSPH10B KIR2DL1 IKZF1 AQP2 FAM220A GRB10 VWC2 CGN KRT4 MRM2 KDELR2 ILF2 SLC16A7 NPR1 PRPH POLM SPRR2G MYO1G S100A13 GNA12 RORC

Column: EMMM-8-105-s006.xlsx-H2126_CNA_cBio-Gene
Caption: (H2126; mutations and copy number alterations for all cancer cell lines are included in **Dataset EV1**)  Dataset EV1  Click here for additional data file
Genes (1547): CCDC71L PPP1R9A TRPM4 LIN52 NPC2 IMPDH1 LYG2 GPR83 KLC1 MTPN S100A10 FPGT-TNNI3K SLC30A8 TMEM63C TNFAIP2 GIMAP8 IL7 ENTPD5 NDUFB2 DNAAF11 TMEM233 RDH13 BIRC2 POLR3C CLEC5A NUP155 GTF2A1 FZD1 PPP4R4 CA13 APH1A SEMA3C PDZK1 OSMR ABCD4 ASB15 C2orf92 DENND4B GIMAP4 PAPOLA ITPK1 KASH5 OR4K5 IFT43 BOLA1 SNTB1 APC2 CTSS ALG6 MGAM PSMC1 ZYX BPGM CAPSL FMO5 IL23R SEMA4C GABRG1 AK5 NCAPG2 ASAP1 CLDN11 CASD1 SSBP1 CROT CGB8 SPRR2G ANKIB1 RAVER2 PTH2 GIPC2 PSMD4 RIPK2 UBAP2L RCOR1 TUFT1 TRIP11 PRUNE1 SPRR4 VIRMA NOM1 RNF10 SCAF1 PLA2G1B BRIX1 TTC4 CYB5R5 LDLRAD1 CIPC INPP4A CDCP2 VASH1 POGZ EFCAB7 LCE1E ZNF497 COA8 TRIM64 AMN CHORDC1 IVL ASB7 ZNF256 GATC PMPCB TP53INP1 MTMR12 ANP32E PON2 ANKRD9 GPR65 NUDT5 TMC4 FSCN3 PLEKHA4 TRHR SGCE BATF ANXA9 ANKRD13C SLC26A3 CDCA4 LILRA6 WWP1 CHTOP MESP2 LRRC74A TG MSH4 TFEC LAIR1 JPH1 INF2 CACNG6 ARF5 PIP OR2A42 POLG S100A7 ZFYVE21 ACADS ADCK2 LILRB3 ACOT2 CNOT3 MYNN NGRN ZSCAN18 TRPS1 LRRC40 GNGT1 LRRC7 RINT1 ORC1 BIRC3 OASL AEN EML5 PRRG2 JDP2 TUT4 RAD54B TMUB1 ADAMTS16 DMTF1 MIER1 NDUFA3 MRPS21 RARRES2 RUNDC3B GSTZ1 RALYL BAG5 GBX1 SHH ZFR POMT2 CDH18 MKLN1 PRPF3 TMEM243 STMN2 HOOK1 TSKS SSBP3 ARL17A DLST FAM76B CNTN5 TTC23L SETD3 EFCAB10 HRNR SLC1A7 ANKH LAMB1 PIWIL4 JRKL TMED10 SLC35B4 FLNC DEUP1 S100A14 DEPTOR FAM161B TSHR ADGRL4 TNNT1 OR4Q3 MTERF3 TMEM121 CLMN FES CERS3 RTL1 USP33 RRAS ELOC ASPG ALDH1A3 CRYGN AHCYL2 ARID5A TDRKH CDH6 GPR85 RASIP1 TBC1D17 PRKAB1 FAM174B YIPF7 COG5 ST6GALNAC3 UBE2M GIMAP7 MZF1 ISM2 DLX6 PCSK9 SCAPER NEURL3 CCDC88C TCEANC2 DIRAS3 TSGA13 LCE1A EN2 GCN1 PIAS3 SMARCD3 CPA2 ANAPC5 FLG2 AMOTL1 LCE3A SPEF2 CFAP69 WDR20 ACOT11 MRPS11 JAG2 PODN SCNM1 DAB1 WDR93 MED17 GCC1 DGKI RUVBL2 RPTN CWC15 PUS7 GJA5 UTP23 ZC2HC1C ATP8A1 VSTM1 RCCD1 MCTP2 ENDOD1 ASB10 RNF115 PLPP3 SEL1L TMEM229A SRPK2 CHD2 AKR1B1 H3C15 ZNF282 WNT16 NAALAD2 OR2A25 CPA1 VRTN L1TD1 CIB1 SMCO4 ACYP1 TMEM179 TTLL5 TCHH H4C14 MTRR TMEM168 SERPINA10 TTLL13 PGLYRP3 TBC1D8 SLC2A2 IRF5 AKR1D1 DNAJB6 VWA3B ILF2 TICRR RAB13 S100A16 TMEM176B CMBL PROX2 MED25 RPS27 RAB3C CD36 GNAI1 LRRC61 CC2D1B ITGA10 ZNF398 KCNK10 CACNG7 UNC79 GEM CPT1C LTBP2 CGB1 RCN3 TNIK BICDL1 ACTR1B DIO3 TM2D3 PRC1 CDH17 GIMAP1 POT1 ADSS1 GYS1 SERPINA6 SERPINA3 HSP90AA1 SEMA3E PRKCG DDX24 TAS2R4 TACSTD2 MRPL9 LRRC37A2 HILPDA TAS2R41 ST8SIA2 DECR1 SEC61A2 FAM131B ATP6V0E2 LILRA5 IL12RB2 EMC2 SRD5A1 HHLA1 AHSA1 HLA-DRB1 DMRTB1 SEMA4B MCIDAS SBSPON PTN S100A9 FTL LCE2B CHSY1 NFIA BCAP29 HIPK2 LILRA4 OR2T34 VIPAS39 CNPY1 EML1 NBPF11 PDCL3 KDM4D CD37 ENSA OR4K2 TFPT BCAT2 FCF1 CRACDL JUN OR4F15 HJV TMEM176A MMP7 LRRC31 RBM48 PIK3CG EVL NRDE2 SERPINA4 HAPLN3 ASB17 SEMA3D LSMEM1 SPATA7 LYSMD4 NIPBL ARNT NOXRED1 TRIQK LCE2D TSGA10 GAPT UBE2QL1 SMO GPR22 ACTRT3 LCE6A SIRT4 ASB4 RBM8A LEP ANKRD23 CALB1 SLC27A5 FGGY TEX22 CHPF2 TRIM24 TTYH1 ANKRD49 TMEM67 ZFYVE9 LCE5A ABCD2 TRIM49D2 GPATCH2L GPX7 TBXAS1 ZNF622 HLA-DRB5 IRF2BPL INSIG1 PRIMA1 LMBR1 ZC3HC1 BTBD7 GPR37 NUCB1 H2BC21 KCNK13 VPS72 NEK9 PTPN21 RBM28 PLK2 NLRP2 SIVA1 DNAJC21 COL14A1 ARHGAP42 MTERF1 NEXN PTGR2 POLR3GL NRCAM SAMD9 RAI14 UNC119B NRIP1 PNKP GSDMC SPRR2D ATXN7L1 SPRR2E CCDC60 INSL5 TENT4A RSPO2 ERICH3 SLC13A4 GARIN1B NAIP NDC1 LRRN3 ZYG11B ZNF786 ZC3HAV1 SGIP1 SIRPB1 ZNF710 MAN2A2 RPS6KA5 ASZ1 ABCF2 TAS2R40 TMEM140 CYP51A1 THEM5 GSKIP ADAM22 CCNO LYSET RNF32 RGMA KLRG2 PSMC2 PLD1 LOC728743 COX6A1 WLS PSMB4 CRIP1 XRCC2 SLCO3A1 ESRRB CTH ALKBH1 C2CD4D TTC23 WDR86 TAS2R60 FUT4 RBM33 DET1 SERBP1 ZAP70 FAM3C GALC OR2A12 GSC PTPRN2 SELENBP1 PDK4 OR11H2 FSBP PHF20L1 SLA BDKRB1 SLIRP ZNF839 CEP170B SPRR1A CCDC197 ARRDC4 DNAAF3 DYNLT5 SYNDIG1L NUP205 PI4KB IFI27 CHST10 CGN KCND2 UBE2W GOLPH3L IZUMO1 TIPE2 ZFPM2 CPSF2 EIF5B LOC391322 TPD52 LCE2C PPIAL4D PDZD2 LRRIQ4 HORMAD1 MEX3D PAXIP1 DLX5 ZNF277 NUP210L LCE3B GPHRB PRSS37 ACOT6 PAG1 KCP LRP8 RAB35 IFI27L2 KCNQ3 UNC50 NEGR1 MAGOH CA2 TMEM59 CGB7 SCP2 KEL SDC2 ACTR3B CIT KCNH2 TSPAN33 RHCG IL7R DOCK7 STEAP1 MRPS30 TRIM49D1 PAX4 OR2A1 WDR25 IFT25 PLEKHF2 TMEM64 OTUD6B SV2A CSMD3 MMP27 TMEM123 OR4N2 RPS5 OAZ3 CTTNBP2 CHMP4C CPNE3 PRKAB2 PEX11A PIGK MGAM2 NECAB1 BRAF OR4K1 LSM8 RFX5 GDF6 SNX16 EPHB6 KIF21A KDM2B PRSS58 TDRD9 NMS CDK14 EIF5A2 STRA8 IFT56 CAV1 VRK1 ADCY8 TAS2R1 SYNE3 ESRP1 FGF10 LIX1L S100A6 SPRR2A CEP126 BCL11B OR2A2 PGR ST6GALNAC5 MCL1 IFI27L1 GLRX5 BSND LRRC28 LRRCC1 CRTC3 HTR5A UBTFL1 MRPL30 FUBP1 UBR7 PPP1R12C SLC26A4 NUDCD1 DENND11 SPRR2B DNAJC6 IZUMO1R FBLN5 LINS1 LONRF2 CDH10 AGBL3 BET1 COL1A2 LCE3E MLEC TMEM209 EBAG9 PGF GPR132 SLC1A3 SRI SLC44A5 SLC7A13 KANK4 CNBD1 VSX2 LMBRD2 RCN2 PRKAG2 TMEM71 NRXN3 HEPACAM2 SERPINA1 RBM11 DNAL1 CNNM3 SLC36A4 RPL13A S100A1 TRMT61A CALU ENY2 CHMP2A KCTD8 NADK2 FAHD2B SELENOS WASL OR9A2 PGPEP1L NOSIP ANKRD7 TMOD4 LHB ADAMTS12 HHIPL1 ARPIN DNAH5 SYT5 LRRK1 SNAPIN SLC26A7 GPHRA LRRC69 UQCR11 ABRA CGB5 OR2T11 TAS2R39 SPATS1 GPR160 OSGIN2 GALNTL5 LUC7L2 TXNIP MDFIC ZNF135 RAB19 HRC ZNF804B SPTLC2 HNF4G RPL31 SPRR2F IL6R ANGPTL5 TTC7B INTS3 PRPF31 POP5 MRPS28 MRE11 PIP4P2 ZNF132 POTEM NPR3 RPE65 IFI44L KCNA7 MMP13 NSF ZNF584 TES ANKRD36 RELN SRSF9 SAMD9L GRXCR1 SETDB1 TRPV5 LHFPL3 ZNF324B RPS9 CPED1 ZNF425 PPIAL4E OTUB2 TRIM49C PTPRZ1 WDR91 CRCT1 NUDT14 SND1 CA1 RANBP3L CWF19L2 PACS2 LRRC4 SSMEM1 SLC10A5 CASP2 CDK5 AK4 GRM3 MRPL46 NSUN2 PIH1D1 TERF1 MMP16 PGLYRP4 ATXN3 RNF133 ISG20 NCAPH GP6 CKB COA5 PTDSS1 WDR70 OC90 HNF1A PRR9 OR2T10 DNAJB4 YIPF1 PRDM9 SEMA6C SLC7A14 MLLT11 STEAP2 FAM181A KANSL3 TMED8 WEE2 MMP3 EPHA1 PARS2 COX5B MOAP1 KRIT1 FLRT2 CDHR3 EFCAB11 MKRN1 NTF4 PRPF38A CAPZA2 DNAJB9 COLEC10 ITGB3BP REEP6 ANGPT1 ADM5 TARS2 DYNLL1 XRCC3 SLC17A7 STEAP4 PDP1 CINP LGMN FBXL7 FANCI GALNT11 UGT3A2 IFRD1 TXNDC9 LCE1B ZNF746 VPS50 SERPINA5 STAU2 TMEM131 NGB PPP4R3A IRF3 LIPT1 DAZAP1 COPG2 AGAP3 FABP4 CTNND2 HSPB8 MESP1 MRPL37 EXOC4 FLVCR2 RABGGTB MLH3 OR2A5 BEGAIN IGF1R SVOPL METTL2B CEP41 SRSF11 AMACR GADD45A IFI44 ZNF777 PTGER3 DUS4L E2F5 THEM4 STRIP2 GFY TNNI3 TRPA1 DYNC1I1 DKKL1 ZBTB42 EIF3H THAP5 H2AC21 ADAMTS17 EIF5 PON3 CERS2 DENND2A SERPINA11 ZC2HC1A CPT2 HYAL4 WNT2 RIN3 ROR1 TRPC6 MIDEAS SYNM CFTR UBE2U CREB3L4 ZNF274 TAS2R16 OTULINL KCNB2 ABCB4 CIART DPY19L4 SMIM30 CHRM2 SMCP DYNC1H1 FUZ CDH9 SEC62 KIAA1549 FCGRT ZC3HAV1L AKT1 SLC45A2 FEZF1 FOXD3 ZBTB10 MINDY1 ALG10B TMEM61 PCLO RPS15 AARD ATP6V0D2 LY96 MFGE8 ZNF606 YAP1 LCE3C AFF3 MTA1 KMT2E EPS8L1 ANGPTL3 ASIC3 PON1 ATP6V1F NOBOX ABCB1 BTBD6 HAX1 HDDC3 RPRD2 BBOF1 DHDH PLK5 KLF14 RDH10 GIMAP2 SMKR1 YLPM1 LMOD2 KCNV1 CCNK AK7 PPP1R3A RAD21 FAM133B CALD1 PRMT1 BNIPL CDC42BPB FOXP2 SNX27 CCT5 SAMD15 CHGA TC2N ESYT2 PRKCI LRRD1 RPS6KL1 CATSPERB PEX2 H3C13 DBF4 TAF2 TUNAR TCHHL1 ATG2B UBN2 H2AC20 CFHR1 JTB AKR1B15 OTUD7B PPFIA3 LCE1F TRIO EZH2 TDP1 PODXL LYSMD1 ATG9B TFPI2 OR6V1 GIMAP6 CACNA2D1 HGF LCE3D PCSK6 PLIN1 ZFAND1 SLC6A16 CPNE8 TYW3 OR4F6 ELAPOR2 MMP8 BCAS1 PCYOX1 DSCC1 ECM1 DYNC2I1 HBP1 S100A12 ACTR3C ZBTB45 OSCAR CDC42SE1 ST7 CALM1 LILRA3 HEY1 OXR1 ITPRIPL1 GDAP1 PDIA4 ZC3H14 GOLPH3 H3C14 DIO1 CRISPLD1 RNF225 CEP128 CYRIB CEP57 P2RX4 ATP6V0A4 TULP2 EFR3A ZNF774 AQP10 CNTNAP2 SKIL CPA5 PEG10 SAMSN1 TTC8 TGFB3 ICE1 TMEM178B ATPSCKMT CUL1 NBPF14 C9 AGXT2 PPP1R15A PTOV1 AKAP9 CTSK LEPROT USP1 FMN2 FAM180A UQCRB ABHD2 ZNF814 SLC26A5 FURIN ZNF587B CRYZ GSTK1 LRRC34 INTS8 DIO2 GIMAP5 SLC25A40 UGT3A1 ZNF837 MRPS33 SERPINA12 GTPBP10 DNAI4 PANX1 FAT3 OMA1 S100A2 S100A4 OR2T35 AKR1B10 RXFP3 KMT2C GATAD1 TAS2R3 MMP1 SAMD7 S100A7A PPP1R13B YY1 CRNN CRIP2 MTMR2 KIF7 PGM1 PTPRH REPIN1 TRPV6 DLK1 WARS1 DLD GDPGP1 ZNF587 TSPAN12 ZNF8 ALDH6A1 BRF1 CRLF3 NDUFAF6 ANKRD34A ZNF862 MGAT4A ZNF418 AKT1S1 OR4M1 LELP1 BCL9 DAB2 TMEM98 RMDN1 ZNF704 FCGR1A ISCA2 MARK3 FASTKD3 H4C15 ORC5 CLCN1 RHEB MAL2 NDUFA5 ZFHX4 FAM151A RPLP0 LAMB4 LMAN2L MAGI2 ZNF446 LEPR FYB1 MROH7 MMP20 SLC25A13 H2AC18 FASTK AQP4 EXOC3L4 TPK1 S100A11 TRAF3 LCE4A FLT3LG CCDC82 ADAMTSL5 RPS11 ADAMTSL4 SPPL3 S100A13 LINGO4 TRIM28 NPAS2 SPRR3 LHX8 RUNX1T1 NUDT17 LRRC37A GUF1 OTULIN PRR12 EIF3E IQUB RIIAD1 PNPLA8 ING3 TSEN34 TEAD2 ROPN1L ZNF783 NR2F2 FAM178B PRLR FLG CD160 AREL1 TRIAP1 EXT1 LRRIQ3 TMEM213 PXN S100A3 DHCR24 STON2 NOS3 SERPINA9 TRIM64B ATG4C SNRNP70 VSTM5 MTBP FGF21 RETREG1 PTGFR CDH12 CAV2 MBOAT7 IDH2 CBLL1 ZZZ3 S100A5 SV2B CACNG8 HEPHL1 GDNF BAX ACADM KIF26A LIN7B BASP1 NTRK3 ANKRD35 SLC27A3 TARS1 FABP9 UBE3C MYO10 CCNE2 SEMA3A FABP12 AOC1 DNAJC2 OR2A14 TM2D1 ANKRD39 DAP PIP5K1A LCE1D ARHGEF5 OR2F1 VPS33B PNMA1 GNPDA2 NPR1 TAC1 OR9A4 ENPP2 OR2F2 OR2A7 EGFLAM TARM1 TCAF1 CADPS2 SNW1 ZSCAN1 ARPC1A RPL7 CEP295 MTNR1B TECPR2 ZSCAN22 UNC45A GLIS1 SUB1 CABP1 CNGA3 ZNF417 MITD1 ATP8B2 CTAGE4 VIPR2 CNNM4 SLC24A4 MOK H2AC19 CGB2 CYP2J2 DCUN1D5 BDKRB2 OR6B1 GRM8 SESN3 ZNF467 PKIA GNAT3 CHCHD3 LCE1C PLEKHO1 PLXNA4 PDE4DIP TMEM139 ALDH16A1 KRABD3 CALCR GSTT1 NBPF15 NUB1 PRKAA2 GOLGA5 MIGA1 GARIN1A LIFR KPRP TNNI3K GIMAP1-GIMAP5 ZNF410 GPR68 MAMSTR DPP6 SRSF8 SDHAF3 FOXN3 TARS3 MTMR11 GJA8 MYSM1 LENG1 SHISAL2A CACHD1 TCL1A COX8C SKP2 SLC25A29 RICTOR REV1 MEST RNF148 ECHDC2 CNGB3 MED30 A1BG ACOT4 HAS2 DICER1 ACAN CLEC2L ASB2 C1QTNF3 SLC35D1 PLD4 AP2A1 CCDC136 RNF34 DEPDC1 TIA1 SF3B4 ARL17B ANPEP PDE4B CA3 LCE2A FABP5 FER1L5 ANKRD33B ZNF324 SAMD12 VPS45 RAD1 GNG12 ZYG11A TCF3 ARPC1B TAS2R5 FOS CRTC2 MED10 ZNF775 CNOT4 ADCY2 NBN CHD1L LRRC42 FPGT UBE2H SLC13A1 KDM7A RPL22L1 S100A8 NRF1 ADCK1 AGK ACP6 RORC ZNF687 JAK1 BCL2L12 ZDHHC22 ZNF544 SEMA5A SLC39A1 LRGUK ANGEL1 PPIAL4F PARP12 COA7 PCSK4 IMPA1 SPAM1 PEX11B CA14 OPN1SW TMEM74 COQ5 SLC4A2 CIBAR1 ZNF800 AASS MBD3 DOCK4 LYG1 TMEM70 P2RX7 PRSS1 TAS2R38 LILRB5 MRPL13 ISL2 MMP10 CLDN12 PI15 MAML2 IRX1 SPRR1B SLC25A47 AHNAK2 CFHR3 SPATA31A6 BLM FUT1 PHC3 CAMKK2 ZNF212 MSI1 DROSHA DYNC2H1 CDK6 PATJ USP24 CREB3L2 MNX1 PRKAR2B GABPB2 GAMT IQGAP1 FUT2 NDUFB1 ARHGEF35 SNRPA1 SYPL1 TPM3 SNRPG CYP46A1 C8B SLC37A3 PMP2 ABCB8 KLHDC10 DEGS2 RLBP1 ZRANB2 DCAF4L2 MMP12 AP3S2 PSKH2 TAF1D ZNF329 PRRT4 TNPO3 KDM4E NAMPT TTC22 SYBU HSPA13 TIMCC H2BC18 GNG11 CCDC85C RBM12B EIF2B2 C8A HSD17B14 HCN1 CPA4 TNFRSF11B PKHD1L1 MET CELF3 TNFAIP8L2-SCNM1 TCL1B PEX1 LILRB2 PPP2R5C COQ6

Column: EMMM-8-105-s006.xlsx-HCC827_CNA_cBio-Gene
Caption: (H2126; mutations and copy number alterations for all cancer cell lines are included in **Dataset EV1**)  Dataset EV1  Click here for additional data file
Genes (169): NSMAF PAG1 TERF1 CHMP4C MRPS17 NCALD IMPA1 CXADR RASSF3 GTSF1 SVIL POTED UBE2W CYB5R5 HNF4G LIPI TRIM55 ZNF704 NDUFAF6 PSPH TSPAN31 UBR5 TMEM170B GDAP1 AGAP2 COPS5 AMY2B CRISPLD1 FABP9 FAM151A CBY3 LANCL2 MRPL37 LOC391322 SIRPB1 CNP RPL7 ARFGEF1 GSTT1 LRATD2 CYRIB TOX FABP5 DHX58 DTX3 BTG3 ELOC HLA-DRB5 PMP2 RBM11 TCEANC2 HMGA2 GSTM1 DNAAF11 AZIN1 HLA-DRB1 ACOT11 KIF5A NUPR2 TPD52 TCF24 VSTM2A CA8 RDH10 ZFAT KCNQ3 ZFAND1 IL7 DNAJC5B EFR3A ATP6V1C1 PRDM14 TMEM70 SDCBP MYBL1 PHKG1 CHD7 ZNF385A GNS XPOT SNX16 GPR84 COPZ1 OC90 SSBP3 TRPA1 CSPP1 NCOA2 ASPH ITGA5 CLVS1 VCPIP1 TMPRSS15 KLF10 ODF1 VOPP1 CCNE2 MYC HHLA1 RRM2B OR6C4 CPA6 STAU2 HSPB9 PI15 RAB2A PDE7A FABP12 CHCHD2 USP15 INTS8 ADCY8 CDCP2 CRH PIP4K2C PKIA ZNF713 POU5F1B ESRP1 OS9 LY96 LIMS3 ZC2HC1A CHODL PPP1R42 SUMF2 EGFR ARHGEF25 DPY19L4 KCNB2 MCMDC2 LDLRAD1 ZBTB10 NTAQ1 GSDMC FBXO32 CCT6A TBK1 SLC10A5 ZNF385C RGPD6 CDK4 TMEM59 MRPS28 TP53INP1 RIPK2 ADTRP HFE TAS2R43 NIPSNAP2 ASAP1 B4GALNT1 ZNF716 NKIRAS2 TBC1D30 ST3GAL1 SBSPON ODAD4 JPH1 PLEKHF2 DNAJC7 SEC61G FABP4 SGK3 ZNF479 SLCO5A1 USP25 KHDRBS3 KAT2A

Column: EMMM-8-105-s006.xlsx-A549_CNA_cBio-Gene
Caption: (H2126; mutations and copy number alterations for all cancer cell lines are included in **Dataset EV1**)  Dataset EV1  Click here for additional data file
Genes (332): LGALS14 ITPKC NFKBIB MRPS12 ALKBH6 SYNE4 CYP2F1 CEACAM7 HPN CFHR1 CCER2 TBCB ZNF527 PLEKHG2 OR2T10 LGALS4 ANKRD27 LGALS13 EGLN2 GSK3A PSG3 SYCN ZNF790 B9D2 COQ8B ZNF536 TIMM50 RASGRP4 SBSN TYROBP SLC7A10 EIF3K CLIP3 KIRREL2 NPHS1 ZNF420 SUPT5H NR2E3 GOLGA6L1 RGS9BP ZNF574 WDR87 CHST8 RHPN2 KRTAP9-8 ZAN ATP1A3 ZNF181 DPY19L3 ZNF573 TMEM147 CEACAM4 CCDC97 KCTD15 TMEM91 HIPK4 CNFN CNTNAP3B SPATA31A6 RAB4B CIC CEACAM3 YIF1B SELENOV LGI4 LRGUK CXCL17 DLL3 ZNF829 LIN37 CEBPG GAPDHS SLC27A5 ETV2 CAPN12 PSMD8 HNRNPUL1 KRTAP4-6 AKR1B10 HSPB6 ZFP14 MAP4K1 EID2B MKRN3 KRTAP4-2 ZNF793 ARL17B ZNF567 FFAR3 WDR62 AXL LYPD4 CYP2A6 ACTN4 BCKDHA SLC35B4 KRTAP4-12 ZNF585A NIPA2 POP4 ZNF599 POLR2I PLEKHF1 URI1 RINL ERICH4 ZNF568 ZFP36 ERF CEACAM6 OR2T34 PSG11 ZNF566 DPF1 GARRE1 ZNF132 CEACAM8 TSLIG3C ZNF571 UBE2M SPINT2 LRFN3 IFNL3 APLP1 HAMP FCGBP SCGB2B2 FBL ZNF780B ZNF526 MEGF8 KMT2B ZNF302 ZNF569 DEDD2 KCNK6 GMFG PDCD2L POU2F2 SCN1B PAF1 ZNF382 PSG6 SAMD4B NFKBID SPTBN4 GGN AKR1B15 ZNF585B MED29 OR4K1 NUDT19 SPRED3 NUMBL PDCD5 LRFN1 LIPE KRTAP9-1 OR4K2 BLVRB WTIP TMEM145 TUBGCP5 RABAC1 FXYD3 FAM187B UPK1A RNF225 RPS19 OR4M1 IKZF3 LSR PRR19 IGFLR1 SARS2 MZF1 ACP7 CEACAM21 ZNF565 ZNF780A EID2 KRTAP4-5 CTAGE4 PSMC4 ZNF540 ZNF345 ZNF529 ZNF30 GRAMD1A ZNF875 ZNF570 TCTN2 MAP3K10 ZNF260 CCNP USF2 GPI ZFP30 SIRT2 KRTAP9-3 AKT2 TGFB1 CCNE1 PSG9 COX6B1 CEACAM5 RGPD6 CYP2B6 CFHR3 CEACAM1 DMRTC2 CAPNS1 FFAR2 MIA ATP4A KRTAP4-3 SIPA1L3 CD22 CYP2S1 COX7A1 RBM42 OR2A1 LGALS16 DMAC2 LRRC37A NCCRP1 KRTDAP CYP2A7 RYR1 HAUS5 EXOSC5 HNRNPL CD79A ZNF383 OR4M2 ECH1 NIPA1 OR4Q3 DMKN SHKBP1 FFAR1 PLD3 HCST POTEB AKR1B1 SERTAD3 PEPD ZBTB45 CEBPA LTBP4 POTEM FXYD1 RPS16 PAK4 PSG7 THAP8 UQCRFS1 FXYD7 CEP89 KRTAP4-1 GOLGA8A KRTAP4-8 ZNF324 ZNF546 ZBTB32 CATSPERG LIMS3 U2AF1L4 FBXO27 TTC9B OR4N2 ZNF324B CLC IFNL1 ARHGEF1 ZNF461 WDR88 VSTM2B PSENEN B3GNT8 LGALS7B PROSER3 ZNF792 ZNF507 ZNF446 PRX PAFAH1B3 KRTAP4-9 SLC7A9 SNRPA ZNF146 OR2A42 ZNF584 PTK2 KRTAP4-11 ZFP82 IFNL2 KRTAP4-4 OR4K5 LSM14A TDRD12 KANSL1 GPATCH1 PSG1 LEUTX DYRK1B PPP1R14A FBXO17 ARHGAP33 CHMP2A LGALS7 TRIM28 GRIK5 ZNF607 UBA2 KRTAP9-2 OR4N4 FXYD5 OR2A7 SDHAF1 SERTAD1 CYFIP1 LRP3 ZNF850 OR11H2 TSHZ3 CYP2A13 SMCO2 PRODH2 MAG GOLGA8S PSG8
